Source: Rummagene, which extracts columns of genes from supplementary tables. Genes are given as human symbols even where the study used another organism, and not in the table's order.

Genes (849): RPS24, CCNY, FLNA, ANKRD10, AMOTL2, HNRNPM, CORO1C, PHC2, DUSP6, GAS6, ADAMTS12, MELK, NT5E, FRYL, TGFB2, DNAJB6, CCNI, CDC42BPA, TUG1, ATXN7, SLC2A1, AHCTF1, RHEB, ATXN2, RAD18, COL8A1, HEG1, AGAP1, PXN, ZNF664, THBS1, PPP3R1, LDHA, TMEM165, SPRY4, OPHN1, RASAL2, GRAMD2B, EPG5, FBXW7, USP22, MLEC, SRSF3, EZR, WAC, ESYT2, NUCKS1, ZSWIM6, UBE2V1, ANKRD28, TEAD1, COL13A1, CAPZB, ARHGAP21, TRA2B, RRBP1, GMDS, APBB2, CKAP5, NAA15, PTPRM, PDLIM5, MAGI1, CDK5RAP2, MKI67, COP1, JARID2, DEK, APP, NEDD4L, AFAP1, FNDC3B, ZC3H12C, CD55, HNRNPA2B1, ANXA3, MAPK14, NDST1, CHD1, ADNP, CTDSPL, RALY, GALNT10, VEGFC, SLC25A32, CUL3, EIF3H, EHBP1, ZNF644, SPATS2L, CHML, MAPK8, SHB, EGFR, CAB39, EIF4A1, ARID1B, BRD4, RBM39, SIPA1L3, LRPPRC, SRGAP1, CPEB2, HPCAL1, CTNNAL1, EIF5, CMIP, ANTXR2, UBE2E3, SPDL1, TXNDC5, TRIO, KPNB1, CHD2, TBC1D2, DIDO1, YAP1, NCEH1, RFFL, DOCK1, DPYD, CPSF7, CAPRIN2, ACSL4, SMYD3, SH3RF1, NEK6, SFPQ, NDC1, RNF34, LCOR, ATXN10, NPAS2, ERBIN, SLC25A37, NUP62, MYO10, PAWR, DCAF10, RTN4, RANBP9, LMNB1, SIK2, UBE2D3, RIN2, RUNX2, PAPOLA, LYRM4, TCERG1, ELK3, MLPH, ANKRD17, NABP1, MET, MAT2A, TBL1XR1, HELLS, CMSS1, FMNL2, TGFBR2, RAB10, ATAD2, PPP4R1, ASPH, PRRG1, MBNL1, RAPGEF6, PSMB7, UBR5, JADE1, EFNA5, MAPKAP1, ATP2B1, EPB41L2, PALS1, OTULIN, DOCK9, PRRC2A, RBMS1, CDC42, YTHDC1, BIRC6, RBM26, CELF1, ENOSF1, PRDX6, KRT7, CPOX, PLXNA2, F3, RABGAP1, VAPB, ETS1, CHIC2, CAPN2, GMNN, ANP32B, ITGA6, VPS37B, CALM2, MYEOV, MARCHF7, KLHL5, TRAM2, CLIP4, AZIN1, EIF4A2, ITGB1, TANC2, RCOR1, KANSL1, MAML2, AFG2A, RGMB, DDX39B, ITGA2, XPO5, RBM14, UBASH3B, IGF2BP2, CDCP1, KLF12, TRIM27, ACTN1, EFR3A, VRK1, TNPO1, CDK6, IGF1R, ARHGAP29, DNAJB4, PKP4, PPP1CB, AP2B1, NCKAP1, BUB3, ZBTB18, ARHGAP18, RBM15, NUP153, CHST11, ATP1B1, SLC35F3, SLC5A3, CENATAC, LPP, PSMA3, UCHL3, RABGGTB, SPCS3, DCBLD2, CD44, ZNF207, HNRNPD, BTBD9, PAM, SEPTIN11, NGF, BBX, WDR1, RBFOX2, MITF, USP24, NSD2, CUL1, MICAL2, CYRIB, ARSJ, PDS5A, PTBP2, SCRN1, PKM, LASP1, EXT1, HNRNPH3, NAP1L1, HNRNPC, CRIM1, FEZ2, ST3GAL1, NUP98, ST3GAL3, ASAP1, SMAD5, ECPAS, UGCG, AURKA, KLC1, MAP4K4, LMO7, ARHGAP22, SRSF11, PRRC2C, TBC1D4, MAP4, ENO1, ABCE1, SPIRE1, FBXW8, RBM5, CCN2, ANXA5, GCNT2, JMJD1C, TM9SF3, DPY30, CDH11, GPI, RUNX1, RBM12B, FBXO34, UAP1, HP1BP3, CAV1, MATR3, EZH2, PUM3, NAA25, STAMBPL1, HNRNPF, BRIP1, ATP2A2, TCF12, TSPAN5, IRS1, ANXA2, ITGA3, MEMO1, NFIA, MPRIP, PTCD3, CDC5L, CDC42EP3, RPSA, CEP43, RBM4, DDX17, SLC20A1, MAN2A1, TMEM245, VCL, IPO9, RPL5, ANKRD11, CSTF3, NHS, SH3BP4, ADAM9, ARPC2, ROR1, OGT, ZFP91, SPRED2, QKI, ZFHX3, WDR26, PUM1, DHX9, ZCCHC7, PCNX4, PHLDA1, MBP, TAF1D, EIF4G3, STK10, ARPC5, SH2B3, LARP4B, TNS3, NCOR2, RAD21, SND1, PICALM, WWC2, NIBAN2, PDZD8, NOP56, BRD2, TOP2A, TASOR, PLEKHA5, DIAPH3, CTNNB1, TLN1, TRIP12, CEP192, HMGA2, RNF10, ACIN1, TPX2, ZC3H14, ANAPC7, PCBP2, MIS18BP1, CALM1, HNRNPUL1, UBE2K, NEK7, RAD23B, FOXP1, C6orf62, CSE1L, KIF5B, FBXW11, SNRPB, LPAR1, KHDRBS1, PAFAH1B2, POLA1, BTBD10, SETD5, KPNA4, CLOCK, ARHGAP10, RBM12, SGMS1, RBPJ, HERC4, VMP1, NCAPG, TNRC6A, PVR, SEPTIN9, PTTG1IP, VTI1A, AJUBA, RSRC2, SCHIP1, UBR2, B4GALT5, DDX46, ENC1, CAPRIN1, MTCH1, SMARCC1, BCL2L1, SERPINB6, SLC4A7, ROCK2, PPARD, RPL23, LRRC8D, ZEB1, LDLR, ERRFI1, MACF1, PLOD2, KTN1, DNMBP, HUWE1, CSDE1, RPL13A, KMT2A, ZNF700, C4BPB, AFF1, FUT8, PHC3, UBE3C, CANX, LIMCH1, PTEN, SON, STK17A, SAMD4A, EEF1D, PTK2, GEN1, REEP3, WDFY3, TMED2, ATXN1, MACROH2A1, OXSR1, GOLGA4, DCUN1D4, CLIP1, MAP1B, TNFRSF21, ILRUN, NAP1L4, ZFR, CPNE1, MED26, TRA2A, ZZZ3, EEF1AKMT2, STT3B, MYO19, NCAPG2, MED13L, UBAP2L, FUBP1, UBE2N, KNTC1, MSN, QSOX1, STAM, PRKCA, ABL2, RBM33, KHDC4, FAF1, ZMYND8, PUM2, FRMD6, CCN1, IQGAP3, AKAP13, MIER1, ACTN4, ZFAND3, TAOK3, THOC2, CIT, CTNND1, SLC38A2, ME3, FHOD3, ELL2, FNIP1, KIF20B, SNAPC1, KIFC1, CTNNA1, NNT, TXNRD1, DUSP4, AFF4, RNF145, ANLN, PIP4K2A, IGFBP7, NR3C1, LEPROT, DHX15, RPL3, RBMS3, TDP1, CTPS1, VPS29, SSH1, ATP1A1, LGR4, NRP1, FRMD5, SNX5, SEC14L1, E2F7, FKBP1A, ERGIC1, FUS, WSB2, NFYA, PLEC, KLHL29, SLC25A24, EIF3A, ZRANB2, HNRNPH1, TMOD3, PARD3, MAPK1IP1L, ADK, STT3A, SF3B3, BARD1, ST3GAL6, ANXA1, BCAR3, OSBPL3, ACTR3, RPRD1B, VAPA, G3BP1, ZNF76, YWHAZ, MSANTD3, PRKCE, MTCL1, CENPK, THRAP3, PHF3, INSYN2B, SMAD3, NDUFV2, MECOM, ARID1A, HSPA8, TIAL1, TMPO, FOSL2, CDKAL1, ITPR3, ZFYVE28, CHTOP, CDYL, ATP13A3, SPTSSA, EIF4G2, RPS3, SPTAN1, PTPN1, SPRED1, ARHGAP5, SRSF4, STARD13, CDH4, PPP6R3, UTRN, UACA, SMCHD1, FMN1, DOCK5, KLF6, SERBP1, PRKDC, PALM2AKAP2, PPP1CC, RPS2, DYNC1H1, ASAP2, FAM13B, RASA1, CAP2, CCNH, GALNT2, PDGFC, TMEM14B, RBM14-RBM4, PPARG, PPP3CA, DENND1A, PPP2R1B, DAP, NCAPD3, KCMF1, DKK1, ASXL1, SS18, RREB1, TIMP3, NPM1, PTPRF, SPTBN1, FAT1, MAP4K3, HNRNPU, NAV2, LCORL, LAMC1, ADAMTS16, ADORA2B, KCNQ5, TSPAN14, WWTR1, ADSS2, NUDCD3, CAST, STK38, TSC22D2, LBR, RCC1, MAMLD1, EIF4G1, SLC25A3, RPL37, EML4, CLTC, SRSF10, HJURP, MYH9, GLS, ARF1, DSTN, ACACA, TIMP2, EXOC2, YWHAE, CD2AP, PTPRG, SUCLG2, TTC19, CTBP2, MORF4L2, FARS2, SMURF2, SIK3, DLG1, EPHA2, PTPRJ, NOCT, SIPA1L1, KIRREL1, SRPK1, MLLT10, TLE1, NUFIP2, CCDC50, PABPC1, DIAPH1, DYRK1A, XPO1, TGOLN2, SREK1, FOXP4, LAMB3, GPRC5A, PPP4R2, SRSF6, E2F3, RHOBTB3, MARK3, AGO2, KDM3A, PANK2, PPP2CA, NT5C2, PTPN14, SRRM2, ARHGEF28, SNX19, ZMIZ1, NKTR, MYOF, AKT3, KCTD20, SNX24, SSR3, CLIC4, H2AZ2, CALR, STX16, AFF3, BMP2K, FIP1L1, TCF7L2, PXDN, XRCC5, L3HYPDH, MARCHF6, KIAA0232, CCND1, TOP1, TRERF1, DENR, RRAS2, STK24, DUSP5, AOPEP, MRPS25, PPP1R10, SMC4, IMMT, DST, SMAD2, HNRNPK, SF1, OSBPL10, PLEKHA7, ASPM, ELOVL5, CD59, GATAD2A, CAMK2D, GNG12, DCP2, NR2F2, GNAI3, FBXL5, ARHGEF12, PRAG1, SUCO, PHF20L1, FAM120A, RPE, IGFBP4, DDAH1, GNB1, VIM, ELOVL6, GCN1, MRPL14, HNRNPR, CSNK1D, ALCAM, PTPN12, RERE, OGFRL1, BCL9L, PTBP3, CDCA7L, SLC43A3, UBR4, PALLD, CCT5, SMG6, ILF3, PLK2, DDX21, ERI3, OSBPL8, DDX10, UQCC1, WAPL, ANKRD1, WDR43, UBE2E2, FLNB, APLP2, UBE2E1, JAG1, TES, SYNJ2, SYNCRIP, OGA, DDX5, USP34, PTPRK, AXL, CCNL1, CENPE, ATG7, TFB1M, CENPF, PFKP, SEPTIN7, HNRNPDL, PNN, HIVEP3, UCK2, PRP4K, CSNK1A1, ECT2, RPL31, HM13, USP9X, MRPS6, RCOR3, HIF1A, MSANTD2, NUDCD1, BLCAP, SCAF8, PPP1R12A, RAI14, DMTF1, MCL1, DCAF16
Column: NIHMS901250-supplement-dataset_1.xlsx-MDA-MB-231-Supplemenatry_Table_1_GRID-seq_Enriched_RNA_on_Chromatin_from_Two_Human_Cell_Lines_One_Mouse_ES_Cell_Line_and_One_Drosophila_Cell_Line
Caption: in MDA-MB-231 cells at the current sequencing depth. We obtained comparable data on mESCs (**Supplementary Table 1**)

Genes (847): DAP, RBPJ, TGFB2, SPRED2, SYNJ2, AFF3, SERPINB6, MIER1, THRAP3, MAP4K3, CDK6, ARHGEF12, DYRK1A, FNIP1, OXSR1, FAT1, PLXNA2, ITGA2, TUG1, IGFBP7, SPDL1, TOP2A, MAPK8, NCAPG, CSNK1D, ADNP, ZMIZ1, PTPRF, NOCT, SIK3, CDC5L, DDX21, SIPA1L1, COL13A1, PHF3, ACTR3, NT5C2, FMN1, RNF145, CTNND1, VCL, SCHIP1, CPEB2, PLK2, RBM5, RCC1, ERRFI1, PLOD2, AKT3, OSBPL10, BBX, KNTC1, DCUN1D4, IRS1, ENO1, GNG12, RCOR3, DDX39B, MRPS6, SNRPB, ST3GAL3, DIDO1, RERE, JARID2, CHTOP, TNPO1, FHOD3, KTN1, ENOSF1, AHCTF1, TSPAN14, TAF1D, KPNA4, VRK1, KPNB1, FAM13B, MED13L, ACTN1, RBMS1, TRIM27, DLG1, IGF1R, SLC25A32, GPI, IQGAP3, NUP153, PUM3, PALLD, FLNB, PTPRM, PPP1CB, PPP4R2, ANKRD1, ANP32B, DPYD, HIVEP3, CENATAC, SRSF11, MBNL1, NRP1, NAP1L4, SUCLG2, KIFC1, PKP4, PPARG, LDHA, FBXW7, ATXN2, SLC25A3, CTNNA1, ZNF664, ELOVL6, TIAL1, STK17A, GMDS, NDST1, PHF20L1, FBXL5, CDH4, CPSF7, STARD13, ACTN4, RCOR1, FRMD5, ANXA5, TXNDC5, NSD2, PHLDA1, UBR4, ADORA2B, DENND1A, ITGA6, CPOX, RBMS3, ERGIC1, ERI3, MAN2A1, MORF4L2, NEK7, STX16, DCBLD2, PAPOLA, KMT2A, TOP1, RAI14, CSE1L, MAPKAP1, ANXA2, FEZ2, BRD2, FLNA, DPY30, BTBD9, SNX19, NFYA, CEP43, ARID1A, SAMD4A, RRBP1, DSTN, NAA25, PPP6R3, GPRC5A, SMYD3, TES, RIN2, ZNF76, CALM1, LCOR, OGT, CIT, DST, PARD3, HNRNPH3, EFNA5, G3BP1, NUCKS1, RBM26, THOC2, NAV2, MAPK1IP1L, FKBP1A, TTLL11, ARHGAP18, SMG6, CALR, SLC2A1, ANKRD28, EXT1, RBFOX2, MCL1, PAM, STK38, VPS37B, RNF10, AP2B1, JADE1, CSNK1A1, FRYL, ANTXR2, SNAPC1, CUL1, CHST11, UBE3C, KCTD20, DOCK9, BCL2L1, ANAPC7, KIRREL1, RPL31, BRD4, NGF, ZFYVE28, TCERG1, MECOM, AKAP13, APBB2, MYO10, REEP3, COL8A1, GOLGA4, RAD21, PHC2, PAFAH1B2, OGA, ARF1, NHS, RAPGEF6, PIP4K2A, QSOX1, CDH11, PPARD, UBE2V1, LCORL, CENPK, CAPRIN1, KHDRBS1, PNN, KLF6, SETD5, ATG7, FBXW11, EFR3A, CMIP, ZFAND3, HNRNPR, FBXW8, ANXA3, LIMCH1, FOXP1, JAG1, PALS1, OSBPL3, CAMK2D, RAD23B, SMCHD1, DKK1, YTHDC1, ZRANB2, RASA1, EPB41L2, ACSL4, SNX24, DDX5, PPP3R1, SRGAP1, FAF1, LAMB3, ZZZ3, PCNX4, PXDN, SON, LRPPRC, NPAS2, HNRNPM, ROCK2, CEP192, MICAL2, STAM, ASPH, GCNT2, LAMC1, KHDC4, RANBP9, UCK2, ZFP91, SFPQ, DDX10, GALNT10, TASOR, TNRC6A, DCAF16, PABPC1, YWHAE, WSB2, NT5E, E2F3, SPCS3, MATR3, NUFIP2, RASAL2, NEK6, NNT, CYRIB, PICALM, MRPL14, TMED2, PFKP, SMURF2, F3, POLA1, DHX15, ELL2, PDS5A, ADSS2, TEAD1, RPRD1B, UTRN, UBAP2L, ZEB1, TLE1, ATXN10, GRAMD2B, TMEM14B, ZC3H14, SPRY4, CHD2, DYNC1H1, RPSA, PTTG1IP, ZNF207, HJURP, GALNT2, NUP98, ASAP1, SREK1, ATP1A1, CD44, PVR, NCEH1, RFFL, PTBP2, HMGA2, HERC4, UQCC1, ME3, TCF7L2, ESYT2, APP, EIF3H, EIF3A, MSN, CAPN2, UBE2E3, NR3C1, GMNN, UGCG, ARHGAP10, ARPC2, UBR5, TMEM245, USP9X, PKM, CHIC2, RTN4, PUM1, ILRUN, PSMB7, DDX46, NDC1, RBM12B, PSMA3, TDP1, C6orf62, CALM2, CCN1, ARHGAP29, PTEN, ROR1, ANXA1, DOCK5, TTC19, ZFR, ILF3, MAGI1, GLS, TNFRSF21, EIF4G2, TIMP3, EPG5, CAST, TM9SF3, CD55, PTCD3, DMTF1, HNRNPUL1, RPS24, ACIN1, INSYN2B, LARP4B, XRCC5, HP1BP3, PRRC2C, DCP2, TSPAN5, NKTR, ADAMTS12, IPO9, PRKCE, AGO2, ATP2B1, NCOR2, CHML, PXN, IMMT, DUSP6, CORO1C, WDR1, XPO1, TRERF1, TMPO, UBE2K, CUL3, MSANTD3, STAMBPL1, NFIA, EML4, SIPA1L3, NUDCD3, IGF2BP2, SIK2, MAP4K4, TRIP12, CAV1, KLF12, ARHGAP5, SF1, BTBD10, RHEB, NOP56, APLP2, LDLR, PAWR, VAPB, PRDX6, TRIO, ENC1, PTPRJ, E2F7, RRAS2, SCRN1, BRIP1, MAMLD1, TBC1D2, SRSF10, RGMB, SMC4, HNRNPD, ASPM, GAS6, PANK2, MYH9, OSBPL8, ADK, ASAP2, CLOCK, BLCAP, MSANTD2, BCL9L, HNRNPDL, NPM1, SLC35F3, HEG1, EXOC2, ATP2A2, MARK3, LEPROT, AFF4, HNRNPK, RABGAP1, PRRC2B, GNAI3, TIMP2, DENR, MAP1B, STT3A, CTNNAL1, ALCAM, FRMD6, ELOVL5, CDCP1, DHX9, RPS2, AJUBA, ANKRD11, VPS29, NR2F2, SSH1, ITGA3, OPHN1, HUWE1, YWHAZ, SPTBN1, ITPR3, BCAR3, PRRG1, NABP1, RPL37, ANLN, UBE2N, CD59, SPTAN1, NIBAN2, RBM33, RBM39, MBP, HSPA8, PRKDC, LBR, PRKCA, KIF5B, PCBP2, PTPRG, SMAD5, FUT8, NCKAP1, SERBP1, ZNF644, TAOK3, USP24, WDR43, ANKRD10, BARD1, HPCAL1, AMOTL2, PHC3, FARS2, AXL, TGFBR2, LYRM4, KRT7, SMAD2, KANSL1, TRAM2, TANC2, TRA2A, AGAP1, SS18, RABGGTB, WWTR1, MYO19, SCAF8, ATP13A3, CLIP1, SLC25A37, DCAF10, MTCL1, PPP2CA, HM13, SLC20A1, STK10, SRPK1, RAD18, SMARCC1, TMOD3, HNRNPU, PPP1R12A, USP34, SF3B3, RBM14-RBM4, ZMYND8, CCNH, RPL5, MACROH2A1, CAPZB, HELLS, PTPN14, CELF1, CKAP5, SH3BP4, PDGFC, PTPN12, VIM, DIAPH3, CCN2, WAC, OTULIN, FAM120A, SRSF4, CDCA7L, PALM2AKAP2, USP22, ZNF700, SLC38A2, DUSP5, PLEKHA7, ZBTB18, PTK2, UBE2D3, KCNQ5, EIF4G1, MIS18BP1, DDAH1, AFAP1, FUS, MACF1, CCNI, UCHL3, LRRC8D, C4BPB, RPE, MAP4, CSDE1, ST3GAL6, LMNB1, DIAPH1, MAML2, SH2B3, CCNY, RUNX1, KDM3A, CDYL, FIP1L1, CTPS1, FOSL2, LASP1, FOXP4, SEC14L1, MPRIP, SPIRE1, SGMS1, MAPK14, NCAPG2, UAP1, CLIC4, ETS1, PUM2, ARHGAP22, MAT2A, PTPRK, SLC5A3, TPX2, STK24, TMEM165, SLC4A7, SMAD3, CHD1, IGFBP4, DUSP4, JMJD1C, KCMF1, PDZD8, CENPE, AOPEP, CCT5, WAPL, SRRM2, MKI67, FMNL2, CENPF, KLC1, EIF4G3, VMP1, NAP1L1, RPL13A, SRSF6, DNAJB4, EIF4A1, CDC42, GCN1, ERBIN, AZIN1, RBM14, TLN1, EHBP1, TCF12, HIF1A, ARHGEF28, BUB3, AFG2A, EIF5, CDK5RAP2, AFF1, DNAJB6, GNB1, LGR4, KLHL29, TXNRD1, CTBP2, NDUFV2, FBXO34, SSR3, EGFR, MET, MELK, NUP62, STT3B, RBM12, ELK3, TBC1D4, VAPA, CSTF3, KIF20B, SUCO, RALY, MTCH1, HNRNPH1, ADAMTS16, KLHL5, CDC42EP3, DDX17, PPP2R1B, HNRNPA2B1, SND1, WWC2, TNS3, CLIP4, WDFY3, CANX, ZFHX3, SPATS2L, YAP1, GATAD2A, UBE2E2, TGOLN2, SH3RF1, RPL3, EEF1D, PTPN1, TSC22D2, THBS1, ABCE1, RBM4, EEF1AKMT2, RUNX2, CDC42BPA, ARPC5, ABL2, CD2AP, LPP, DNMBP, UACA, MRPS25, MITF, MYEOV, CTDSPL, PLEKHA5, CAP2, TFB1M, RPL23, ATXN7, ZSWIM6, PTBP3, PLEC, MLLT10, UBE2E1, KIAA0232, MLEC, CCND1, NEDD4L, ARID1B, TRA2B, EZH2, ST3GAL1, NUDCD1, NAA15, PPP3CA, GEN1, PDLIM5, CLTC, RAB10, PRAG1, TBL1XR1, EPHA2, FUBP1, CRIM1, DOCK1, CTNNB1, RPS3, ZC3H12C, CPNE1, H2AZ2, QKI, L3HYPDH, CCDC50, MEMO1, LPAR1, MYOF, TIMM10B, RNF34, B4GALT5, ATAD2, PPP1CC, BIRC6, UBR2, ZCCHC7, SLC25A24, EZR, ARHGAP21, ITGB1, MLPH, FNDC3B, SNX5, SLC43A3, MED26, NCAPD3, CCNL1, CDKAL1, ANKRD17, RHOBTB3, SPRED1, ATP1B1, RREB1, ADAM9, SPTSSA, UBASH3B, AURKA, CMSS1, SYNCRIP, CAPRIN2, OGFRL1, ATXN1, HNRNPC, RSRC2, PRP4K, ASXL1, SHB, DEK, BMP2K, CAB39, SRSF3, XPO5, PRRC2A, ACACA, HNRNPF, COP1, ECPAS, ARSJ, RBM15, PPP1R10, EIF4A2, PPP4R1, LMO7, VTI1A, ECT2, VEGFC, WDR26
Column: NIHMS901250-supplement-dataset_1.xlsx-MDA-MB-231-Unnamed_1
Caption: in MDA-MB-231 cells at the current sequencing depth. We obtained comparable data on mESCs (**Supplementary Table 1**)

Genes (951): KLF13, CUL3, IFNAR2, DNMT1, USP22, R3HDM2, CHST15, EDEM1, RBM12, RASSF4, H3-3A, PCF11, TGIF2, RNF10, CPSF6, RUNX2, SNX25, SERBP1, ANKRD10, ADNP, INPP4A, NSD3, HNRNPK, GIGYF2, ASXL1, B4GALT5, PTCD3, XBP1, SLTM, TRAF2, TPP2, MYC, WIPF1, ACSS1, EIF3B, SMG7, UBE2K, MARCHF7, RPL12, ZNF148, KLHL6, REPIN1, EIF3A, TIMP2, CDKN1B, BIRC6, SSH1, MIER1, MACROH2A1, ZRANB2, ARHGDIB, MBD3, NSD2, MYCBP2, WDR26, LMO4, MCL1, CARMIL1, OPA1, KPNB1, SLC44A1, CEP192, CHST12, SRSF2, GPCPD1, PRKD3, FAM3C, ENO1, CALM2, PRMT2IP, NUFIP2, ARHGEF12, RASGRP3, P4HB, BIN2, POLG, PNISR, MBD2, MAZ, CSF2RB, ARIH2, TMCC1, PBXIP1, CPEB4, ZNF581, RAB30, KCNN3, RNF149, TNFAIP3, HNRNPM, GLCCI1, SP3, CSNK1E, SYNE3, USP36, AMBRA1, RPS19, DCAF16, ATP13A3, SMARCA2, FAM107B, CKLF, TEC, ANP32A, MBNL1, RARA, DHX15, GSK3B, SF3B2, STIM1, ARPP19, CSK, PITPNB, NCK2, IGLL5, RPS24, POU2AF1, BICRAL, ARK2N, NUP210, PHIP, SPOP, ZNF207, RAB43, HIRA, TIA1, ARGLU1, ETV6, MKI67, MAN2A1, HERPUD1, HSPA9, THRAP3, JAK1, DEPTOR, NCAPG2, NFIL3, ERC1, SF3B3, POLA1, YEATS2, TNFRSF13B, FEM1B, GNB1, HNRNPL, NFX1, LEF1, WASL, UBE2D3, CCDC93, ANKRD12, G3BP1, MSL2, MTMR10, PIAS1, TAF1D, HNRNPU, DUSP22, PRKD2, RETREG3, RAD51D, PBX1, JADE1, UBE2H, ACTN4, ADAM10, RBM5, UBE2J1, PPP6R3, PITPNC1, MYO1D, SRRM2, OSBPL3, CPSF7, WNT10A, SETD5, ZC3HAV1, HCLS1, INSIG1, EHMT1, FAM168B, RALY, IFNAR1, MDM4, BMP6, DUSP4, ITGA4, GPI, BICD2, RABGGTB, HIPK2, AGPAT3, BRD2, CBX5, NUCKS1, FIP1L1, ANAPC16, DST, PUM2, AGO2, ARID3B, ACBD6, FOXP2, KIF21B, DHX9, KLF7, CENATAC, ATXN10, MDFIC, SESN1, PALM2AKAP2, TMEM268, ARID5B, ARF1, USP34, CTCF, PCBP2, DNAJC1, LMBR1, WHRN, DGCR8, PTCH1, AKNA, ACAP2, NRDC, CXXC5, HNRNPC, CTBP1, CYFIP2, AHCTF1, BARD1, MAP3K1, ZCCHC7, EPRS1, KMT2C, UBE2E1, RERE, MAML2, MAF, TP53INP1, FBXL7, RCOR3, CTPS1, SRSF11, KLF6, TNS3, CHSY1, PRKRIP1, IFNAR2-IL10RB, ITCH, KMT2E, MATR3, CCDC88C, SLC25A25, SMAD2, EP300, L3MBTL4, RBM26, TKT, UBE3C, ST8SIA4, TIAM1, OGDH, CCND2, ACO2, NCOA3, PARP1, MGAT1, ATP5F1B, SNX5, DDX39B, AFF1, ZNF292, IKZF1, TPD52, APOLD1, UBE2D2, PLEKHA7, CBFA2T3, UBE2R2, MCM4, IKZF3, ZNF521, GLS, CDC42SE2, HDAC7, SEL1L, TOMM20, CDC16, CLPTM1L, ELL, LDHA, SYNRG, PINX1, INO80, CD164, JARID2, NDUFV2, PPP1R16B, IPO9, RHOH, LCP2, C22orf39, CCDC69, MORF4L2, ZFP36L2, HNRNPR, YY1AP1, CYRIB, NDNF, TTC14, ARHGEF2, MOB3A, CNOT4, PDS5A, PRDM1, TBC1D22A, PDE7A, DOT1L, XPO6, SPATS2, RASA2, MAPKAPK2, HNRNPDL, RNF103, ZZZ3, YWHAG, TRA2A, BCL2L1, MGAT3, MLLT10, LARGE1, E2F3, NAP1L1, SLC25A51, ANKRD11, TTC7A, TCF3, POLA2, IGF1R, SARNP, DOCK4, PSMD11, ARL6IP5, KHDC4, ARIH1, SH3GL1, PAXBP1, LAX1, KDM6A, OTUD5, MICAL3, STK24, NOCT, FAM111A, HUWE1, BCR, UBE2W, SETD2, DCPS, GAB1, CCNL1, TEAD1, ANXA11, HDAC4, TNRC6A, PTEN, HM13, RPS3, CADPS2, FUS, FMC1-LUC7L2, TOR3A, ABHD12, ELF2, STK17B, SYNCRIP, CREBBP, PIM2, LRPPRC, YWHAE, MRPS25, CBX6, ARID1B, RCSD1, FBXW7, IPO7, SMIM7, RASA3, DLG1, SRSF6, DCAF10, TRAK1, SRSF3, FCHSD2, WDR33, MYO5A, NUMA1, SULF2, RPS12, AGAP1, SEC11C, SGMS1, STK38L, ZMYND8, SLAMF7, INAVA, HSH2D, SH3RF3, BCL2L11, NAP1L4, ZNF710, ANKRD17, PFKL, DAPK1, COP1, PPP1R37, ST6GAL1, LMNB1, EIF2S3, ATP11B, PIP5K1A, WDR43, CELF2, TAFA5, TRIM25, EEF1D, SIK3, CHCHD3, SAFB, HP1BP3, CEP295NL, SENP6, PARD3, B2M, GRK2, UCHL1, LSM14A, LETMD1, RBM39, SMCHD1, SEC14L1, UCK2, NXPE3, GNPTAB, CDK14, ATP8B2, SSH2, DOCK10, ECPAS, CREB3L2, SEPTIN6, ARID1A, BRWD1, CORO7, MACF1, FGD4, GAS6, MPRIP, TIAL1, SPCS2, SPTBN1, MEMO1, NUP62, RAD54L, ZNF644, WBP1L, MTRR, FAM53B, ORAI2, IQGAP2, GPBP1, TBL1XR1, SND1, COA1, CABLES1, LRRFIP1, FUBP1, UBE4B, CCM2, HNRNPH3, IRF4, NFATC2, IL6R, NFATC2IP, GALNT2, HNRNPA3, SMAD7, WAC, CAPRIN1, SPECC1, RPL13A, RAB3GAP2, TOP1, LRRC1, CHAF1A, NACA, UHRF2, SQSTM1, TMEM259, STRBP, CDC73, ARFGEF2, RPE, LRBA, RAPGEF1, MCM3AP, CORO7-PAM16, PPP1R15B, HPCAL1, EIF2S2, DIAPH1, ZBP1, DPY30, CLASP1, CHST11, CXXC4, CALML4, ABI1, RNF4, EIF4A2, DDX5, TAPBP, POU2F1, SNRNP70, SMG5, CKLF-CMTM1, MYH9, EPC1, TPM4, SPATS2L, CORO1C, ADAR, GPATCH8, SCAF4, SRPK2, TNK2, BARX2, NECTIN1, DDX21, ARID5A, CLIC4, SRCAP, RREB1, LENG8, CDV3, MRPS6, LBR, STK4, CAMK1D, NNT, DIDO1, PLEKHA2, RAB10, NCOA2, ANKRD44, STARD5, EHBP1L1, WNT5B, PRKDC, JCHAIN, RBM14-RBM4, MED13L, ST3GAL1, CELF1, UBAP2, TPST2, GMPS, MSI2, FBH1, BACH2, ZGPAT, CUL1, SLC19A1, CALR, KLF12, ERN1, ODC1, CHTOP, MLLT6, RBM14, ATOSA, SREBF2, SEPTIN9, CSNK1A1, IRF1, KHDRBS1, RBM4, NPM1, ANXA6, RFFL, LCP1, XRCC5, PHC3, ITM2C, ELMO1, CEACAM21, GNG7, LONP1, PUM1, MGAT5, ZNF282, EIF2AK3, LRP8, FOXK2, ITPKB, HSP90B1, BUB1B, EIF4G1, UBE2E2, UBE2G2, RAD23B, RBM33, ARID4B, MDM2, FARSB, PTGES3, ABHD2, SRSF1, EIF4G2, RRBP1, BUB1, GATAD2A, NUCLEOLIN, NHERF1, SCNN1G, CDK5RAP2, ABL2, CLK1, CAP1, FAM117A, CDYL, DENND1B, MAT2A, CADM1, MZB1, MAP4, UBR5, ASXL2, UBE2G1, NOP58, UPF1, IDH2, NAV2, TXNDC5, MROH1, SMG6, ZBTB38, SEC61A1, RAPGEF6, KCNQ5, STAG1, CPNE1, WDR1, WASF2, PTPRG, MCC, FCMR, MARCHF6, DCP2, NOP56, OTULIN, POLR1A, ZNF580, RNF122, PABPC4, ANKRD39, LRIG1, NUAK1, TOX2, RBM47, CNOT6L, PPP3R1, TRIO, PDIA4, XKR6, CASP8, ERGIC1, EXOC4, GTPBP1, DDX6, ACBD3, DDX17, CUX1, HNRNPUL1, DCBLD1, RHEB, SLC1A4, MARK2, SDC1, PIP4K2A, CHD2, ZFP91, RASSF5, ATP2A3, SH3GLB2, CASP3, SRSF4, DYRK1A, RBBP4, ARHGAP45, TRRAP, TLE3, CLTC, RBM34, XPO1, SLC7A6, MEF2C, SFPQ, DBNL, HIVEP1, KIAA0040, GBF1, RUBCN, LARP1, SLC38A2, TNRC6B, TNFAIP8, JMJD1C, HNRNPF, RRM2, RGL1, GOSR2, C6orf62, CMSS1, ADCY3, RC3H1, KDM2A, EIF4A1, FLI1, RANBP3, LMNB2, SFMBT2, EZH2, BDH1, CPEB3, NFKB1, CEP350, HELZ, RBM38, ABHD3, PPP3CC, SMARCC1, PDK1, LPIN1, CYBC1, SETBP1, EIF4B, SERP1, NUDCD3, CNDP2, ENSA, RAB1A, CABIN1, GALNT10, ASH1L, MYO6, MED26, LPXN, IRF2, VAC14, RABL6, SLC20A1, TFRC, RPRD2, NAA50, SH2B2, SON, WAPL, TRAM2, RRP1B, S100PBP, PRRC2C, NAA15, RASA1, KCMF1, SFXN2, ATXN7, SCNN1B, DOCK2, CD44, CYTIP, TRERF1, CHRM3, USP7, SRP9, NPLOC4, HNRNPH1, KCNAB2, FNDC3B, RBM6, SRSF10, VAV1, NUP98, MYOM2, LPCAT1, ST3GAL6, FOXK1, LEMD3, LDLRAP1, NRROS, MED13, E2F2, ZNF775, EIF2A, RPL37, PKP2, ARHGAP10, CNOT9, NUGGC, PPP1R10, CNBP, PM20D2, TENT4A, OGT, NUP153, TFDP1, RPSA, WDR4, PPP2R2A, MTHFD2, CDK6, XYLT1, STAU2, GSPT1, PTK2B, RAF1, TNPO3, PSMD14, BTG2, DAZAP1, TBC1D1, VCP, LAPTM5, TRAPPC10, IL6ST, SPCS3, FXR1, NCOR2, EML4, LIMD1, UBAP2L, PTBP1, INTS7, VOPP1, SLC5A3, ELF1, CD28, PAK2, ARPC2, FANCI, FDPS, MEF2D, TMPO, SMC4, UBE3A, SSBP2, TUG1, PALD1, ITGB7, EWSR1, TRA2B, ARPC5, PICALM, RAC2, SELENOT, UBE2QL1, PDXK, STK17A, GOLPH3, NKTR, GNA13, ELOVL5, HNRNPUL2, USP48, TMEM63A, DCAF8, TMEM184B, TXNDC11, SEMA4A, PPP2CA, TIPARP, CFLAR, RAP1B, BAZ1B, SAE1, GATAD2B, ANKRD28, TGOLN2, TMT1A, KAT6B, CHIC2, ERI3, GAS2, ARHGAP30, R3HDM1, NR3C1, ATF6, KIF18B, DPF3, SUB1, URB1, BRD4, RNF168, CASP10, PPP6R1, ITGA8, ANKRD23, BCL2, EEF2, IQSEC1, OGA, PPP4R2, SEMA4D, FNIP1, KANSL1, PPP1R12A, PAFAH1B1, GPRIN3, HNRNPA2B1, VPS37B, LARP4B, CNOT1, DUSP5, ARID2, SSR3, EEF1AKMT2, FOXO3, SEC62, MAN1A1, HNRNPD, PHF3, FAM120A, PLXNC1, PUM3, HDLBP, LUC7L2, TMEM41A, SELPLG, ACTR3, SF1, ENO2, TENT5C, EDEM3, CHMP4B, SNX29, ATXN1, ILF3, CYTH1, NABP1, TMEM178B
Column: NIHMS901250-supplement-dataset_1.xlsx-MM_1S-Supplemenatry_Table_1_GRID-seq_Enriched_RNA_on_Chromatin_from_Two_Human_Cell_Lines_One_Mouse_ES_Cell_Line_and_One_Drosophila_Cell_Line; NIHMS901250-supplement-dataset_2.xlsx-Sheet1-Supplementary_Table_2_GRID-seq_Deduced_Promoter-Enhancer_Interactions_in_MM_1S_Cells
Caption: in MDA-MB-231 cells at the current sequencing depth. We obtained comparable data on mESCs (**Supplementary Table 1**)

Genes (947): RAD51D, FARSB, LCP2, PIP4K2A, ENSA, CCM2, FIP1L1, TNFAIP8, CHST12, UBAP2, ERI3, MATR3, SAFB, CASP3, USP34, KANSL1, FNIP1, PTK2B, CPSF7, PPP1R16B, CNOT4, ARID3B, GALNT10, TGIF2, MED13L, WIPF1, IRF1, EIF2S2, HNRNPK, SRRM2, COA1, KLHL6, CDV3, NR3C1, LUC7L2, KDM2A, OTULIN, LAX1, SH3GLB2, LPCAT1, SETD5, PIM2, TRAM2, DLG1, NFKB1, PAXBP1, WAC, RPRD2, MED13, HNRNPUL1, HIVEP1, CALML4, CUL3, LPIN1, SERBP1, CYTH1, STARD5, INO80, RPL12, DOCK2, MYH9, PAK2, SSH1, UBE3A, UBE2G2, EWSR1, LRRFIP1, ZMYND8, FLI1, RBM26, NCOR2, CDK5RAP2, MAPKAPK2, EIF4A2, SMAD7, RASA1, DYRK1A, GTPBP1, RNF10, MDM2, SCAF4, SLC5A3, PABPC4, NDNF, NFATC2, CHAF1A, TMEM63A, CAPRIN1, DDX39B, SND1, MBD2, ELMO1, SRP9, FEM1B, LMNB2, NHERF1, SRPK2, CKLF-CMTM1, RUNX2, TNPO3, GNA13, DHX9, DST, TBL1XR1, GNB1, TMEM268, TIPARP, LRP8, MAT2A, USP36, CADPS2, KMT2E, TCF3, ANKRD11, ELF2, PRDM1, RRBP1, ZNF644, BRD4, ARIH1, HCLS1, PIP5K1A, DAPK1, DENND1B, CELF1, HDAC4, CAP1, RALY, MLLT6, STAG1, FBH1, R3HDM2, DOCK4, ZBTB38, TPM4, IFNAR1, MROH1, HM13, RAF1, MEF2D, TTC7A, INTS7, XRCC5, FBXL7, LAPTM5, PAFAH1B1, BARX2, CTCF, SERP1, JAK1, TGOLN2, LPXN, SF3B3, MAN1A1, FXR1, SUB1, MGAT1, NCK2, EIF2AK3, FAM120A, NRDC, BCL2L1, CHIC2, ATP11B, SMG5, TNRC6A, ZRANB2, MYO5A, SLC44A1, ZNF710, SESN1, UBE2J1, RAB1A, GAB1, DOT1L, VCP, OGT, HNRNPH1, PLXNC1, ARL6IP5, ANKRD23, ARHGAP45, RNF149, RASA2, KPNB1, AFF1, GPCPD1, PRRC2B, RAPGEF1, SETD2, MSL2, EIF2S3, CPSF6, SMARCC1, FOXK1, RBM34, IL6R, GATAD2A, SLAMF7, CTPS1, ZC3HAV1, SNRNP70, POLA2, SRSF6, HP1BP3, IKZF1, VAC14, EHMT1, GPATCH8, NUMA1, NOP56, ARPP19, EPC1, SMIM7, TTC14, GNG7, VPS37B, DHX15, OGA, SPATS2L, INSIG1, IPO7, ASXL2, EPRS1, PPP2CA, GAS2, STK17B, INAVA, INPP4A, HSPA9, FUS, SPECC1, ODC1, ADAR, CCND2, TAPBP, PHF3, RBM33, RUBCN, MRPS6, ASXL1, CD164, ZNF775, ST3GAL1, MAML2, BIN2, STK4, SEC14L1, DIAPH1, KLF12, YWHAE, CXXC5, RAPGEF6, ATOSA, HUWE1, BDH1, MTMR10, NFATC2IP, HNRNPA2B1, ATXN7, LRPPRC, LEF1, SGMS1, SLC38A2, CNOT9, TOX2, ACO2, RNF122, CHSY1, SELENOT, NRROS, ACBD6, LSM14A, YWHAG, SON, CEP295NL, GPBP1, WDR26, ARHGEF2, STK17A, PTCD3, LENG8, CENATAC, NAA15, BMP6, SLC20A1, ATF6, C22orf39, EXOC4, ACAP2, GRK2, CORO7, IDH2, FOXK2, UBE2H, HSP90B1, ZZZ3, ABHD3, HNRNPR, NUDCD3, LONP1, CBFA2T3, H3-3A, IRF2, DPY30, ZNF521, CHST15, CMSS1, NUAK1, WAPL, TBC1D1, GATAD2B, ARIH2, ZNF207, ITGA4, SH2B2, CHRM3, SFXN2, PARD3, MBD3, IKZF3, MYO1D, PINX1, CADM1, GPI, ARF1, CASP10, UBE2K, VAV1, REPIN1, SYNE3, SRSF10, ATP2A3, EEF2, RASGRP3, NUP98, CNBP, HNRNPM, KAT6B, RPE, DBNL, SLC7A6, UBR5, CD28, RAD23B, ZFP36L2, EIF3B, TOR3A, DIDO1, ANAPC16, ILF3, ITGA8, TNFAIP3, RBM38, UBE4B, ANKRD10, ENO2, SPTBN1, URB1, CYFIP2, SMCHD1, DDX21, CYTIP, SYNCRIP, PRKDC, BICRAL, SULF2, CREB3L2, ANXA6, SMG6, UHRF2, CUL1, PLEKHA2, POU2F1, DDX5, TBC1D22A, NPLOC4, HNRNPDL, LRBA, SEC11C, BUB1B, ELOVL5, TMEM178B, GALNT2, TMT1A, MAP3K1, TRAPPC10, RC3H1, PPP1R10, CDK6, AGO2, MORF4L2, CSNK1E, ARID5A, SP3, SSR3, SARNP, COP1, TPP2, APOLD1, HPCAL1, GIGYF2, CLASP1, CREBBP, SLC25A25, DDX17, CELF2, TXNDC5, PCF11, FCMR, ARID1A, NFX1, KHDRBS1, RBM4, CXXC4, NOCT, CCDC88C, PFKL, RASA3, UBE2G1, MAZ, NUP62, PPP1R15B, WNT5B, SELPLG, EIF4G2, MEMO1, CDC73, ETV6, WDR1, SRSF4, PRKD3, DNMT1, GSK3B, RABL6, CHST11, EIF4A1, RPS12, TRIM25, DUSP4, EP300, DEPTOR, DAZAP1, MTHFD2, RBM14-RBM4, RAB3GAP2, ANKRD17, RARA, NUP210, GPRIN3, S100PBP, CEP350, TUG1, WASF2, UBE2W, RPS3, RBM5, WHRN, ACBD3, STIM1, CASP8, ARPC2, ITPKB, MRPS25, KCNN3, SMG7, KIF21B, PPP4R2, ANKRD44, ST3GAL6, LRRC1, PTCH1, LMBR1, MZB1, MDFIC, NCOA2, PNISR, C6orf62, ITCH, MCC, CDK14, SFPQ, TRRAP, TNRC6B, NUP153, PSMD14, PICALM, CLTC, GBF1, FANCI, FAM117A, ACTN4, TFRC, BAZ1B, SMAD2, CFLAR, WDR33, RRP1B, SLTM, SRCAP, RHEB, SIK3, SF3B2, FOXO3, ZNF292, HDLBP, CHCHD3, GAS6, RNF168, DOCK10, PUM3, LIMD1, EHBP1L1, SEMA4A, DCAF16, ANP32A, PDIA4, TOMM20, CABLES1, TRERF1, PBXIP1, PPP6R3, ERGIC1, G3BP1, RAB10, PPP2R2A, RAD54L, XPO6, SLC25A51, EZH2, WDR43, POLA1, FAM111A, PDE7A, WDR4, MYC, ARID2, TIA1, ATXN1, LMO4, RAP1B, GOSR2, PTPRG, TENT5C, IGF1R, CEACAM21, ASH1L, PTGES3, RCOR3, SREBF2, DCPS, KMT2C, CBX5, MCM3AP, ADCY3, RRM2, ANXA11, PUM1, ST8SIA4, SPCS3, ATP5F1B, SEC61A1, HELZ, SH3GL1, AGPAT3, FCHSD2, CCDC93, SCNN1G, CDKN1B, YEATS2, UBE2D3, TMEM259, PDXK, GSPT1, PPP3R1, NPM1, HNRNPH3, UBE2R2, PM20D2, STRBP, JADE1, ZGPAT, SFMBT2, ERC1, NACA, LARGE1, XKR6, USP22, CUX1, RAB30, TPD52, TNS3, NCOA3, ARK2N, UCK2, SLC1A4, ELF1, SENP6, FDPS, FOXP2, KIAA0040, ENO1, ARID5B, PPP1R12A, SRSF1, UCHL1, KIF18B, PLEKHA7, KHDC4, NAV2, OTUD5, MYCBP2, ANKRD12, PSMD11, MAF, KLF7, CNDP2, LRIG1, WASL, MEF2C, E2F2, CPEB4, LETMD1, BCL2, ARHGEF12, PDS5A, CLIC4, UPF1, WBP1L, NECTIN1, CHTOP, SSBP2, ACSS1, SPATS2, ORAI2, EML4, DUSP22, DNAJC1, MOB3A, ANKRD28, PUM2, PRKRIP1, NAP1L1, ZNF580, XBP1, ABHD2, SNX29, NOP58, BARD1, CTBP1, STK24, RPL37, RFFL, ZNF581, TMCC1, BUB1, SETBP1, SPOP, FBXW7, SPCS2, RREB1, FNDC3B, MED26, ARFGEF2, SRSF2, PKP2, FGD4, IRF4, ITM2C, MBNL1, CPNE1, HNRNPUL2, SRSF11, SLC19A1, ZCCHC7, RABGGTB, PHC3, TRIO, HERPUD1, MACROH2A1, CNOT1, SEL1L, MSI2, OGDH, FAM107B, FAM3C, TAF1D, GOLPH3, ARPC5, GNPTAB, RAB43, MKI67, TEC, RBM47, ARID1B, RBM14, WNT10A, USP7, NSD2, ADAM10, FUBP1, MGAT5, PIAS1, DCAF8, BRWD1, GMPS, UBE2E2, RBM6, SRSF3, MIER1, IQGAP2, CABIN1, KDM6A, PHIP, ARHGAP30, GLCCI1, EIF3A, FAM53B, MARK2, OPA1, LCP1, MYO6, ZFP91, NDUFV2, ARID4B, EDEM3, ST6GAL1, BCL2L11, HIRA, EDEM1, CORO7-PAM16, ARHGDIB, PRRC2C, ATP13A3, RBM39, PPP3CC, PRKD2, HSH2D, NXPE3, MYOM2, DPF3, HNRNPA3, PPP6R1, TPST2, RCSD1, KLF6, SEC62, CARMIL1, PDK1, RETREG3, RNF4, CAMK1D, RASSF5, TEAD1, BICD2, USP48, STAU2, LEMD3, POU2AF1, PTEN, PPP1R37, TP53INP1, IGLL5, CSF2RB, RANBP3, NUCKS1, CALM2, CLPTM1L, TRA2B, DUSP5, CCNL1, BTG2, MPRIP, LARP1, MICAL3, R3HDM1, ATP8B2, AHCTF1, IFNAR2, JCHAIN, CD44, UBE2D2, MDM4, TFDP1, CHMP4B, RHOH, KLF13, E2F3, MAP4, RGL1, CPEB3, ANKRD39, UBAP2L, XYLT1, TNFRSF13B, NABP1, IQSEC1, MCL1, MCM4, SNX5, NCAPG2, RAC2, ZBP1, MACF1, HNRNPD, HNRNPU, EIF4B, NAP1L4, ECPAS, JMJD1C, TMEM41A, NFIL3, BACH2, JARID2, CDYL, LARP4B, LBR, TKT, RBM12, SDC1, AKNA, YY1AP1, VOPP1, DCBLD1, DDX6, TOP1, PITPNC1, DCP2, CSNK1A1, HNRNPC, PRMT2IP, RNF103, DGCR8, ZNF282, NSD3, LDHA, EEF1AKMT2, ABHD12, PALD1, MGAT3, PITPNB, SMC4, POLR1A, CCDC69, EEF1D, AGAP1, IL6ST, ABL2, RBBP4, TIAL1, ERN1, ARGLU1, RPS24, P4HB, TENT4A, NUGGC, ITGB7, GLS, TIAM1, HIPK2, ELL, TRAK1, NUCLEOLIN, CEP192, TRA2A, TMPO, KCMF1, IPO9, ADNP, CHD2, PCBP2, AMBRA1, FAM168B, HDAC7, CYRIB, MAN2A1, PBX1, BIRC6, CNOT6L, CBX6, LDLRAP1, L3MBTL4, TRAF2, DCAF10, EIF4G1, SSH2, B2M, ATXN10, ABI1, POLG, FMC1-LUC7L2, SNX25, CYBC1, TXNDC11, ZNF148, PARP1, SF1, CDC16, STK38L, CLK1, MTRR, CDC42SE2, B4GALT5, RPSA, RPL13A, MLLT10, ARHGAP10, SMARCA2, RPS19, NUFIP2, UBE2QL1, CALR, SYNRG, TLE3, OSBPL3, TAFA5, LMNB1, EIF2A, NKTR, NNT, SEMA4D, BCR, NAA50, XPO1, SCNN1B, SH3RF3, CORO1C, RASSF4, THRAP3, TMEM184B, RERE, UBE2E1, KCNQ5, PTBP1, BRD2, TNK2, SQSTM1, SAE1, UBE3C, HNRNPF, CKLF, KCNAB2, HNRNPL, CSK, TIMP2, PALM2AKAP2, ACTR3
Column: NIHMS901250-supplement-dataset_1.xlsx-MM_1S-Unnamed_1; NIHMS901250-supplement-dataset_2.xlsx-Sheet1-Unnamed_1
Caption: in MDA-MB-231 cells at the current sequencing depth. We obtained comparable data on mESCs (**Supplementary Table 1**)

Paper: PMC5953555
